Paper: PMC7668098 (part 1 of 10)
Gene lists read by software from the paper's tables and supplementary files (Rummagene). Names were converted to human gene symbols, whatever the organism studied; row order is not kept.

Column: pnas.2011884117.sd16.xlsx-Glu_conc_upregulated_DEgenes-conc_Glu_Human-DE_upreg_PROM
Genes (21): ZSCAN5A CAT FAM163A SDR16C5 PRKCQ LAMA2 TRIB3 LIX1 FBXO40 GLDC CD200R1 AKAP13 PAMR1 OPRM1 CCDC152 ULBP2 AP1S3 CCDC170 SYCE1 AQP9 CLUL1

Column: pnas.2011884117.sd16.xlsx-Glu_conc_upregulated_DEgenes-conc_Glu_Human-DE_upreg_ENH; pnas.2011884117.sd19.xlsx-Glu_enh_concordant_Hu_up-DE-genename
Genes (153): CFAP90 CFAP44 ZNF461 MYBPC1 MIS12 SPATA17 EXO1 TDRD9 MINAR2 PRKCQ ZNF771 DYNC2LI1 FAM124A VIP ZGRF1 HSPA12B LPXN ARHGAP29 PRELID2 SLC30A5 LRRC9 ANXA1 RPS29 MEIS3 ERV3-1 ATP2C2 PCDH7 GOLIM4 MRPS18C SGCZ COBLL1 NLRP3 AKAP13 TIE1 DOCK2 SLC13A3 TBCK TNFSF13B PRDM16 RMDN2 ULBP2 FBXO40 ZSCAN5A FAM163A USP6NL ELOVL7 AMPD3 DAW1 PKDCC ATF7IP2 AQP9 CCDC170 LURAP1L MX2 RRP7A MFGE8 C3orf38 TMX3 ADTRP CFAP57 SDR16C5 ERCC8 ADAM12 BET1L LRRC17 PISD ZIC1 COA6 LAMA2 TBX15 KIAA0040 TMEM232 PHYKPL FIGN KICS2 TRPC6 AHR CA13 AK9 MAST4 ABCA4 ZNF518B LYPD8 NPNT CYP2C8 GULP1 SLC10A7 TRABD2A TBX3 CNGB1 SLF1 OTOGL SLCO4C1 ADAMTS19 FBN1 ALDH1A2 COL5A3 SHCBP1 TEKT3 C1QTNF3 PAMR1 CTBS SYNPO2 ST8SIA1 TOR1AIP2 FLI1 NTN4 ATP12A OPRM1 CA2 STYXL1 GALR1 FJX1 AGBL3 MRAP2 GLB1L3 CENPW CSAD WDR72 CPS1 CTSC ITGA1 ZMAT4 FAM185A ZNF737 GLDC FAM110C CD200R1 CCDC152 NOS2 EDNRA POC5 ODF2L SEMA3D ALS2CL UPP2 CYP2R1 FBLN1 EFHC1 DTWD2 ASTE1 IFTAP UBAC2 CD24 PRKD1 ANKRD30B ZBBX FHAD1 CDC14B PI15 LYSMD4 ABCC12 ZBTB41

Column: pnas.2011884117.sd16.xlsx-Glu_conc_upregulated_DEgenes-conc_Glu_Human-DE_upreg_ALL; pnas.2011884117.sd16.xlsx-Glu_conc_Hu-up_GREs_genes-genename
Genes (159): COL5A3 AKAP13 ABCA4 DOCK2 DYNC2LI1 RPS29 AHR ZNF461 PRKD1 CYP2C8 LYPD8 TMEM232 PHYKPL FJX1 MX2 CA13 ANKRD30B ZNF518B MRAP2 AK9 ZNF737 MEIS3 VIP DTWD2 LYSMD4 AQP9 ALDH1A2 IFTAP CTSC PRDM16 SLC30A5 ALS2CL TDRD9 CD200R1 PCDH7 BET1L CPS1 NPNT CFAP44 GULP1 FBXO40 TOR1AIP2 TBX3 ASTE1 SEMA3D OTOGL SYCE1 ZSCAN5A AGBL3 FIGN ADAMTS19 MINAR2 HSPA12B TRABD2A ERV3-1 FAM185A WDR72 CENPW NOS2 FBN1 CCDC170 RMDN2 ZNF771 ATP12A ODF2L MAST4 TEKT3 RRP7A ANXA1 SGCZ ATP2C2 STYXL1 EXO1 SLC13A3 SDR16C5 ZIC1 MYBPC1 CTBS CDC14B LIX1 EDNRA TBX15 ADAM12 ZMAT4 CNGB1 ARHGAP29 ABCC12 ELOVL7 PRKCQ UPP2 FBLN1 TBCK LRRC9 KIAA0040 C3orf38 USP6NL CYP2R1 SHCBP1 KICS2 DAW1 ZBTB41 MRPS18C PISD FAM110C CAT GLB1L3 MFGE8 ULBP2 COA6 FAM163A LRRC17 CLUL1 CSAD TMX3 ITGA1 AMPD3 PAMR1 PRELID2 CCDC152 TRPC6 NLRP3 TIE1 OPRM1 SYNPO2 CD24 PKDCC TNFSF13B GALR1 LPXN UBAC2 FAM124A AP1S3 CA2 CFAP90 GLDC ATF7IP2 GOLIM4 ADTRP FLI1 C1QTNF3 SLC10A7 COBLL1 ZGRF1 ZBBX LAMA2 SLCO4C1 EFHC1 TRIB3 LURAP1L CFAP57 PI15 ST8SIA1 FHAD1 SLF1 MIS12 POC5 SPATA17 ERCC8 NTN4

Column: pnas.2011884117.sd16.xlsx-Glu_conc_upregulated_DEgenes-conc_Glu_Chimp-DE_upreg_PROM
Genes (17): SP9 SERPINE1 SPAG17 RSPO1 EPB41L4A SARDH COL14A1 DZIP1L ARHGAP24 DRAXIN SOX2 FAM181B SCNN1G EIF4A3 ENOSF1 ITGA8 SORT1

Column: pnas.2011884117.sd16.xlsx-Glu_conc_upregulated_DEgenes-conc_Glu_Chimp-DE_upreg_ENH
Genes (99): WBP2 H1-10 PRLHR DKK2 SCNN1G LRRC3 C3orf80 GLT1D1 MAP4 LYPD6 DDAH1 NOD1 EIF4A3 YARS1 RSPO1 RAB3C HAGH CYCS MAPK1 TUNAR PLEKHG4B FSTL1 SPMIP4 GOLGA7B ZNF365 OPRK1 OTULINL CDH13 POMC GPC5 NOG SP9 NPBWR1 TMEM182 IER5 DCT SLA LRIG2 TUBA1A SERP2 COTL1 PPP3CA UBE2I RFK THSD4 BRF1 POMP BASP1 GSPT1 FGFR2 BRD9 YWHAZ TGM3 COL14A1 COG3 CISD1 NDFIP1 ARHGAP24 LIPG MRPS27 ADGRE5 NAALADL1 GHITM RCAN2 CNOT8 SYK ITGA8 CACUL1 LRRN1 CAMK1G NDE1 UQCR10 MAPRE3 NIBAN1 MKRN2OS ABAT EPB41L4A NDUFS6 EIF3CL SARDH SORBS3 PCBP1 STS CNDP2 STXBP6 SH2B2 PINX1 GLUL PPIF NCDN FAM181B PFKP SYT2 RIBC2 B4GALT5 MORF4L1 ALDH1B1 EPHX1 FBLN2

Column: pnas.2011884117.sd16.xlsx-Glu_conc_upregulated_DEgenes-conc_Glu_Chimp-DE_upreg_ALL; pnas.2011884117.sd16.xlsx-Glu_conc_Ch-up_GREs_genes-genename
Genes (106): EIF4A3 PFKP GOLGA7B LRRC3 OPRK1 ABAT FAM181B ZNF365 BRF1 UBE2I CACUL1 ENOSF1 COTL1 SYK NDUFS6 SORBS3 BASP1 TMEM182 MAP4 GSPT1 EIF3CL NOD1 TUNAR NOG SYT2 SORT1 STS H1-10 STXBP6 YWHAZ PPIF LYPD6 YARS1 PINX1 MAPRE3 OTULINL EPB41L4A SOX2 ALDH1B1 MAPK1 WBP2 COG3 NIBAN1 NPBWR1 SERPINE1 ITGA8 POMP B4GALT5 TUBA1A C3orf80 LRRN1 HAGH CAMK1G ARHGAP24 RCAN2 ADGRE5 PRLHR FBLN2 PPP3CA CYCS PLEKHG4B NDFIP1 MKRN2OS RAB3C FSTL1 SH2B2 SERP2 SCNN1G COL14A1 DCT CNDP2 RSPO1 DZIP1L SLA NCDN EPHX1 CISD1 GPC5 THSD4 GLUL MRPS27 BRD9 DDAH1 LRIG2 TGM3 FGFR2 RIBC2 PCBP1 CDH13 CNOT8 GLT1D1 SARDH UQCR10 MORF4L1 SPAG17 RFK LIPG SPMIP4 NAALADL1 GHITM IER5 DKK2 POMC NDE1 SP9 DRAXIN

Column: pnas.2011884117.sd16.xlsx-Glu_conc_upregulated_DEgenes-conc_Glu_Rhesus-DE_upreg_PROM
Genes (94): TBL1Y POLR1E TGFA ITPRIPL1 CARMIL2 CDCP1 P4HA3 CREB3L3 EFEMP2 ZNF300 IRAK3 UACA CERCAM ADAM8 SDR42E1 CD4 PRSS22 DNAJB13 DACT2 PLXNB3 SLC47A1 ANXA3 PTX4 DSC3 KLHL1 HTR3A SPAG6 FAH RBM44 HMCN1 ZBTB32 CCND1 MAPKAPK3 VRK2 ANKRD35 FLT3 IRF5 TRPM6 SRPK3 STARD9 PIK3CD OPLAH CYBA SNX31 GSTM5 SPON2 ZNF599 ADSS1 PTGS1 TRHR C21orf91 ADGRG6 SNTG2 C1QTNF2 ADAMTSL4 NFE2L3 LOXL3 BLM TNFRSF1B CIBAR2 ACADL SPATA19 TSPAN15 C1S MYBPC3 NEK3 ARSD SLC26A6 LTBR SWAP70 LPAR6 DNAH8 AFAP1L1 AGTRAP TOP1MT MMD2 NRROS ANKMY1 BST1 TCIRG1 PAOX TNNT1 CARD8 MTFR2 CCDC178 ATP4A RGS22 ZFAND4 TTC23L RASSF1 WDR93 UBA7 ADAMTSL3 PARP4

Column: pnas.2011884117.sd16.xlsx-Glu_conc_upregulated_DEgenes-conc_Glu_Rhesus-DE_upreg_ENH
Genes (403): AFG2A ADAM18 CFAP210 PBX4 PLA2G4A PCSK1 PML CACNA1H AIM2 LARS2 CKAP2L CFAP53 ARHGAP6 MBTD1 MTFR2 SLX9 TNFRSF1B CCDC17 BLM NFKBIZ FGD2 TSPAN15 GGH PRPF6 SIDT2 IL4I1 PTPN9 KIF23 KCTD12 TERF1 OASL LPAR6 IL10RA CCDC60 MMD2 VWA3B COL8A1 CENPM STAB2 TMEM106C GALNT12 MATN2 KLHL32 SLC2A10 VRK2 ANXA3 ANKRD23 NR1I2 STK10 STC2 TCN2 ADRB2 FAT2 PIK3R5 AGBL2 SWAP70 SCN7A STK3 BMP1 ADGRG6 METTL16 C17orf67 SIMC1 DAAM2 PARS2 EGLN3 PGAP1 FBXL13 MAPKAPK3 HHATL FLT3 STARD9 WWC3 CERCAM EXOC2 SLC7A9 APRT CRACR2A MPP3 HEPHL1 VANGL2 TGFBR1 DYNC2I2 NUDT13 SHISA3 ITGA6 RPL7A CDK15 CEP70 CTNNAL1 IRF5 CHRDL2 NFIA SPINK5 PSAT1 AGBL1 FANCC C21orf91 TRHR MYPN PLCD3 GCGR ABCG2 MMAA HECTD3 VPS28 TRDN HEATR6 SOX8 PTPRB ABCD1 SNCAIP IL5 LAMA1 CNGA3 MOCS1 ADAM8 TMEM87A SLFN5 MST1R EMILIN2 CCDC122 FAM228B COX18 PTGS2 KIAA0825 F7 MIPEP COL6A2 DCUN1D3 CDK2 RUNX2 COL4A2 CDH26 CCNH PTCH1 ADAMTSL3 MOB3C BMP6 SPHK1 SLC26A7 C1QTNF2 MPZL1 BTNL3 SULF2 PID1 REDIC1 SLC17A4 LAD1 STYK1 NOTCH2 FAM20A BEND4 EEF1AKMT1 FYCO1 CCNG1 VAV2 TRPM6 PAOX ADSS1 PAPLN TMEM129 ZFAND4 TMEM186 EME1 MYLK UTF1 MTMR6 MRPL1 SHISA2 PMFBP1 STMND1 NRROS AFAP1L1 ZNF19 RGS22 ALPK3 ANTXR1 OPLAH FUOM SDR42E1 CEP57L1 CYP39A1 MXRA5 SNTG2 COL13A1 NFE2L3 FASTKD4 TGFA RAI14 ATG9B DCDC2B TBL1Y GBGT1 KLK1 TMTC4 TTLL3 CYP2J2 ITGAE CHAC2 KRT17 MTPAP NUDT12 MANBA SRPK3 USH1C EFEMP1 HAS3 ADA IHO1 GINS1 DHODH DNAH8 COL25A1 CFAP418 PTGS1 SPATA19 ANO2 NDUFB2 CCND1 DCUN1D2 PIK3AP1 DHRS7B LRRIQ3 C19orf44 WRN TANGO6 NID1 MRPL42 TTC16 NPR1 HMCN1 BORCS7 RCOR1 WNT9A MYO5B NIPAL4 STX8 CCDC157 MAP3K6 DTHD1 CC2D2B MYO7A TSGA10 POLR1E STK17A CD53 ZNF804B APBB1IP ABCC2 ADAMTS15 AHNAK C6orf141 SRPK1 SNX11 CCDC141 CCT6B SPON2 KLHL1 IFT88 NETO2 GXYLT1 ATP8B3 SRSF6 HEPH RBKS WDSUB1 LTBR NR1I3 EZH2 CBY1 MICALL2 WSCD1 IRAK3 COL15A1 ABCC10 ARMH1 SLC47A1 STRADA FAM227B SGMS2 P4HA3 DDR2 PRTG FBN2 LIMK2 DNAI7 CTSK CNOT10 CSRP2 CFAP43 MYO5C CMKLR1 RDH10 ADGRV1 CDCP1 TMEM135 PLCD4 GBP1 USP3 FN1 EPAS1 PLCG2 NCAPH BRCA1 MRPL39 CC2D2A ADAMTS12 IGLL1 CMTM6 TXNL4B TYR TTC23L PPEF1 SYPL2 TNC ANKFN1 MYOF FANCE LACC1 ADAMTSL4 UACA IRF6 TUBD1 SLC25A17 SERAC1 CREB3L3 USP36 CNTN6 ARL9 LACTB2 CHID1 FGD3 KLF3 MOXD1 ARAP3 FER1L5 ACTN1 CARD6 AFG2B PNPLA4 PARP11 ZNF599 PRSS55 SEC23IP EBI3 PAG1 WDR3 WDR93 F3 AOPEP KCNG2 DNAJB13 SLC12A3 NUGGC SCGN SLC27A6 MYBPC3 ITPRIPL1 MAPK13 C12orf42 DHX35 MANEA MTHFD2 SNRNP48 ZBTB32 CFAP20DC CD8B SPDL1 RASGEF1C GOLGA6A CAV1 CFAP157 CCNJL IRAK4 KDM3A MTIF2 FNDC1 LITAF DACT2 CAPN14 TRRAP HSPBAP1 PDSS1 SWT1 TBCEL TMCO4 TCP11 PMP2 PAPSS2 SNX31 KDR VAV3 GLI2 PHKB DYRK4 INPP5A ANKRD31 GRM8 MYOCD MIMS1 ADAMTS16 NUBPL

Column: pnas.2011884117.sd16.xlsx-Glu_conc_upregulated_DEgenes-conc_Glu_Rhesus-DE_upreg_ALL; pnas.2011884117.sd16.xlsx-Glu_conc_Rh-up_GREs_genes-genename
Genes (438): ARAP3 DNAH8 LPAR6 FANCC AGTRAP DDR2 TRRAP POLR1E PAG1 RAI14 SLC27A6 NIPAL4 TUBD1 ITPRIPL1 MANBA C1S CD4 VWA3B MXRA5 SIMC1 C1QTNF2 SNTG2 MOCS1 SLX9 COL25A1 KCTD12 LARS2 SLC7A9 CD8B MYLK NFE2L3 UBA7 SLC25A17 FN1 CYBA ATG9B MTFR2 EEF1AKMT1 WRN DACT2 FGD2 IL4I1 HECTD3 DHODH STK10 WNT9A CYP39A1 CKAP2L EBI3 AIM2 ZNF599 CHRDL2 TGFBR1 MATN2 ADAMTS16 C12orf42 SLC2A10 ITGAE NID1 GRM8 SERAC1 USH1C CD53 TNC SNX31 WDSUB1 VPS28 ADRB2 KLF3 NR1I3 MYO5C LRRIQ3 ABCC2 BLM GINS1 ARL9 KDR WSCD1 COL4A2 PTX4 AGBL1 CSRP2 MYO7A PTPRB CFAP418 CERCAM TCIRG1 ADAMTSL3 SLC12A3 NEK3 TNFRSF1B KRT17 FAM227B CEP57L1 MTIF2 PIK3CD CCNG1 MTHFD2 CTNNAL1 NPR1 MMD2 LOXL3 RPL7A BMP6 CCDC60 ARHGAP6 CC2D2A BORCS7 SPAG6 CFAP43 CDCP1 ACADL TXNL4B ADAM8 KCNG2 ADGRV1 F3 PTCH1 ADA SLFN5 NFIA GOLGA6A ANKRD23 APRT SNCAIP BRCA1 VRK2 SDR42E1 MIPEP ZFAND4 CRACR2A LIMK2 MOXD1 PID1 MAPK13 PARP11 SHISA2 ANKRD35 HAS3 FER1L5 ABCD1 CCT6B DCUN1D2 CDK2 C17orf67 MYO5B COL8A1 LAD1 MPP3 MRPL39 VAV3 IRF5 IFT88 LACC1 PMFBP1 FNDC1 NUGGC ZNF300 TMEM135 TMEM106C CEP70 CCND1 DSC3 AGBL2 NUDT13 SPHK1 LTBR MICALL2 EFEMP1 CYP2J2 SPDL1 TBL1Y STARD9 STYK1 BST1 GCGR IL10RA CFAP210 METTL16 LACTB2 GLI2 CARD6 CC2D2B PGAP1 ARSD MYBPC3 SLC17A4 TCP11 ANKRD31 F7 CTSK INPP5A ADAM18 BTNL3 CCNJL STX8 BEND4 PLCD4 EGLN3 WDR93 ADAMTSL4 RCOR1 UTF1 DNAJB13 NCAPH TGFA SRPK1 MTPAP ZBTB32 MBTD1 CFAP53 ABCG2 MYPN PSAT1 DYRK4 ARMH1 FAM228B CAPN14 PAOX CIBAR2 FANCE C19orf44 AFG2B TBCEL NUDT12 CHID1 PRTG TMEM129 ATP4A TANGO6 TCN2 MYOF NRROS NETO2 ANTXR1 COL6A2 AFG2A MAPKAPK3 PLCD3 SCGN CCDC157 PTPN9 ZNF19 TRPM6 DCDC2B CREB3L3 STK17A MAP3K6 CNTN6 CFAP20DC TERF1 COL13A1 KLHL1 DTHD1 SLC26A6 EMILIN2 PLCG2 PTGS2 TOP1MT IRAK4 IL5 APBB1IP FAT2 GSTM5 SNRNP48 REDIC1 PML GGH TSGA10 ADAMTS15 RBKS FUOM CNGA3 HHATL NR1I2 TTC23L TRHR UACA IGLL1 CNOT10 SNX11 TTC16 KLK1 GXYLT1 FGD3 COX18 PMP2 ITGA6 NFKBIZ SYPL2 MST1R PDSS1 C6orf141 ADGRG6 AHNAK SPINK5 TSPAN15 PLXNB3 PRSS55 MIMS1 CAV1 VAV2 KDM3A CMKLR1 ANKMY1 ATP8B3 VANGL2 RGS22 ZNF804B SWT1 SEC23IP ADSS1 TMTC4 LITAF GALNT12 DNAI7 CFAP157 STK3 HEATR6 MTMR6 FBXL13 CBY1 PIK3AP1 FYCO1 FAH ALPK3 RUNX2 NUBPL DYNC2I2 MOB3C DHX35 SPON2 DCUN1D3 CDK15 STC2 GBGT1 CCDC178 EFEMP2 FASTKD4 AFAP1L1 HSPBAP1 SIDT2 DHRS7B MRPL1 FBN2 TRDN CCDC17 CARD8 SGMS2 RDH10 PPEF1 PHKB EPAS1 TYR MMAA HEPH TMEM186 MANEA TMEM87A RASSF1 PNPLA4 CMTM6 FAM20A NDUFB2 IRF6 CENPM ADAMTS12 STAB2 HTR3A PTGS1 SCN7A OPLAH ABCC10 HEPHL1 CDH26 PAPSS2 SLC26A7 KIAA0825 SRPK3 CCDC122 SULF2 EME1 GBP1 TNNT1 PIK3R5 SWAP70 IRAK3 PCSK1 SOX8 ANXA3 PLA2G4A TTLL3 ANKFN1 P4HA3 C21orf91 CACNA1H MYOCD CCNH WDR3 RBM44 PARP4 PRPF6 CCDC141 PRSS22 OASL PBX4 IHO1 MRPL42 TMCO4 COL15A1 SLC47A1 SRSF6 USP36 NOTCH2 SPATA19 RASGEF1C WWC3 ACTN1 LAMA1 USP3 STMND1 KLHL32 ANO2 FLT3 SHISA3 STRADA PARS2 BMP1 CARMIL2 CHAC2 EZH2 AOPEP MPZL1 KIF23 HMCN1 EXOC2 DAAM2 PAPLN

Column: pnas.2011884117.sd16.xlsx-GABA_conc_upregulated_DEgenes-conc_GABA_Human-DE_upreg_PROM
Genes (17): EDNRA RSPO3 CCDC170 STING1 SUSD1 SLFN11 MAP3K7CL CYP26A1 MELTF IQGAP2 FFAR4 FAM110C ITGA1 SYNPO2 AP1S3 SLC17A8 EGF

Column: pnas.2011884117.sd16.xlsx-GABA_conc_upregulated_DEgenes-conc_GABA_Human-DE_upreg_ENH; pnas.2011884117.sd19.xlsx-GABA_enh_concordant_Hu_up-DE-genename
Genes (73): PENK DNAH6 PISD AP1S3 ADAMTS20 SYNPO2 FBXO44 ASTE1 CHMP3 AHR SGCZ MAP3K7CL BRD1 SPATA17 GNRHR NMU CPNE8 PCARE DCN FFAR4 ADAM12 SLX4IP MELTF PTGER3 BDH1 KIAA0040 CD24 INSYN2B PLG FTCDNL1 NFYB COA6 TMEM232 ITGA1 PLA2G4A ZMAT4 TRPA1 IQGAP2 PCCB RFC5 ARHGAP15 CYP26A1 STYXL1 FAM110C TRPC6 KIZ FBLN1 ZNF518B STARD4 CCNA1 RSPO3 CENPW RAD52 PHYKPL SDR16C5 FREM2 LYN TBX3 CDCA7L SLC12A8 ANKRD49 LIAT1 SLC17A8 ACKR3 SNAI2 RBM47 HDDC2 AHI1 AGPAT4 EDNRA EGF PCDH7 TMEM175

Column: pnas.2011884117.sd16.xlsx-GABA_conc_upregulated_DEgenes-conc_GABA_Human-DE_upreg_ALL; pnas.2011884117.sd16.xlsx-GABA_conc_Hu-up_GREs_genes-genename
Genes (77): STING1 COA6 PCCB SYNPO2 RFC5 PLA2G4A ITGA1 MAP3K7CL BDH1 CDCA7L EDNRA TRPA1 FBXO44 FAM110C RAD52 PHYKPL ANKRD49 SDR16C5 HDDC2 RBM47 NFYB ADAMTS20 ACKR3 AHR AP1S3 SLX4IP FFAR4 ADAM12 DNAH6 TMEM232 PCARE ARHGAP15 TMEM175 LIAT1 CENPW INSYN2B MELTF PTGER3 DCN CPNE8 FTCDNL1 AHI1 STYXL1 STARD4 ZMAT4 RSPO3 CD24 FREM2 PISD CHMP3 AGPAT4 TRPC6 ZNF518B KIAA0040 SGCZ SUSD1 CCDC170 NMU SNAI2 KIZ BRD1 TBX3 FBLN1 SLC12A8 CYP26A1 SPATA17 SLC17A8 LYN IQGAP2 CCNA1 SLFN11 PCDH7 EGF PLG GNRHR PENK ASTE1

Column: pnas.2011884117.sd16.xlsx-GABA_conc_upregulated_DEgenes-conc_GABA_Chimp-DE_upreg_PROM
Genes (15): MYO3A DRAXIN MYOM2 ITGAX TRIM58 NIBAN1 LRRK1 C6orf141 EIF4A3 CST3 ARHGAP19 MPO DZIP1L CPQ MCHR2

Column: pnas.2011884117.sd16.xlsx-GABA_conc_upregulated_DEgenes-conc_GABA_Chimp-DE_upreg_ENH
Genes (74): CREG2 RAB3C ST6GALNAC3 MYO3A TGM3 SERPINF1 GALR1 COL18A1 BRD9 COPS7A C2CD4C RIBC2 TRIM58 BRF1 GHITM MYOM2 PLEKHA2 GSPT1 MYL12B ATP6V1C2 DCT RCAN2 CCDC80 RASD1 DCHS2 NDUFAF5 SCART1 NR5A1 PDE6B TMEM74B RAB40A GLDN NUDT4 PHGDH HES1 BASP1 ITGAX KCNN3 NIBAN1 MMS22L IGFBPL1 LAYN PPM1H EYS PKNOX1 HTR1A RHOU PTMA FLT1 NAALADL1 LRIG2 OTULINL NCBP2 UBE2I ZNF423 EIF3CL CTSH EIF4A3 TSN LOXL2 AP1S2 MCHR2 NRG1 PTK7 DIRAS2 MERTK CALN1 GNG2 ZNF488 LRRK1 ROR1 PAPPA2 SNAP25 KIF20B

Column: pnas.2011884117.sd16.xlsx-GABA_conc_upregulated_DEgenes-conc_GABA_Chimp-DE_upreg_ALL; pnas.2011884117.sd16.xlsx-GABA_conc_Ch-up_GREs_genes-genename
Genes (81): ATP6V1C2 PAPPA2 MCHR2 PDE6B NIBAN1 TGM3 COL18A1 RAB40A GNG2 NR5A1 C6orf141 RASD1 ZNF488 FLT1 RHOU MYO3A OTULINL ZNF423 MERTK BRD9 MYOM2 CST3 LRIG2 ST6GALNAC3 COPS7A NAALADL1 DCHS2 NUDT4 PKNOX1 GLDN ROR1 SNAP25 DRAXIN EYS DIRAS2 HES1 ARHGAP19 CALN1 PTMA LRRK1 PTK7 RIBC2 GSPT1 SCART1 RCAN2 KCNN3 TMEM74B KIF20B SERPINF1 HTR1A DZIP1L BASP1 C2CD4C CPQ NCBP2 TSN CCDC80 IGFBPL1 RAB3C MMS22L EIF4A3 TRIM58 BRF1 UBE2I PPM1H ITGAX GALR1 MYL12B EIF3CL LAYN AP1S2 NRG1 CTSH CREG2 MPO LOXL2 NDUFAF5 DCT PHGDH PLEKHA2 GHITM

Column: pnas.2011884117.sd16.xlsx-GABA_conc_upregulated_DEgenes-conc_GABA_Rhesus-DE_upreg_PROM
Genes (90): CYP2J2 PPP2R1B IRAK3 EFEMP1 LPAR6 LAMA3 SMYD3 LTBR TRHR ITPRIPL1 P4HA3 CHD7 ANXA3 IL20RA WNT9A COL24A1 TRAF5 LVRN HAAO LOXL3 C12orf56 CASP8 PALD1 RASGEF1B PDLIM1 PRSS41 ARSD RRAS2 THBS1 SCUBE2 PAOX PLEKHH2 NFE2L3 DSC3 TBC1D1 SLC26A5 TP53INP1 CCDC178 MMD2 EDARADD SFRP1 SLC26A6 EXPH5 ABCB4 CFAP157 VIT RGS22 TEK APLF KCNIP3 CR1 PTPN14 PRSS22 POLR1E CCDC141 SRPK3 RETSAT CARD6 OPLAH APBB1IP SWAP70 PARP4 GSTM5 CARD8 SDR42E1 FAM221B CERKL CCBE1 CYBA ABHD12B DUSP18 NFKBIZ CYBRD1 VWA3B DNAJC22 UBA7 ARAP3 LTBP1 ALPK3 FYCO1 SETSIP MYBPC3 CENPM ISLR2 KLHL33 PPFIBP2 ZFAND4 EMILIN1 NEDD4 DSC1

Column: pnas.2011884117.sd16.xlsx-GABA_conc_upregulated_DEgenes-conc_GABA_Rhesus-DE_upreg_ENH
Genes (442): SPPL2A MAPKAPK3 CCNH PLCD4 HEG1 TRDN TENT5A PIGA ITGA6 CAPN11 NIPAL4 PGM2 DHODH NFATC2 ABCB4 SRPK1 ALG11 EBI3 GKAP1 AFAP1L1 MTARC2 KIF14 LRIG3 RASGEF1B TNC EPHA8 PNPLA4 PPEF1 COL4A4 PXDC1 LOXL3 NCKAP5 CCDC77 TUBD1 LTBP1 RBKS TNIP2 WWC3 METTL16 ALPK3 SLC12A3 ARHGAP28 CREB3L3 GGH RRP1B METAP1D CNTNAP4 LARS2 TTC21A VWA3B FANCC VANGL1 REDIC1 B3GNT2 HEPHL1 POLR1E MICALL2 TEK ADGRV1 INPP5A ZNF804B OVOL1 CD163 C19orf44 CCDC178 CPS1 ITGB4 COL11A1 DDO PDE10A ITGAE S1PR1 TEX15 TRAF5 RWDD2A NEDD4 MPZL1 CAPN14 IFT88 SWT1 POU3F3 COL5A2 TRMT61B CASP8 ZFHX4 SCTR HAS3 PADI2 FGF2 COL24A1 STK10 NAALADL2 OPHN1 BEND4 PIGB RGMA TLR4 CCDC88C IL10RA GAS1 TANGO6 FAM151B TRPM6 CCT6B SLC25A43 SWAP70 ERI1 FBXW8 ADA MSN ESPL1 WDSUB1 MTFR2 C3orf52 NDUFA12 FAAP24 ERO1B VANGL2 PDLIM1 TMEM235 ZNF354B GPC4 MST1R CNKSR3 SFRP1 ANXA5 REEP3 COX18 KLHL1 BCKDHB LRRIQ3 LAMA1 IGDCC4 CARD10 ITGA11 TOPBP1 CARD14 HMGA2 CDH20 FER1L5 PSAT1 CRB1 SULF2 EDARADD TRHR OPRM1 PRSS55 TBC1D23 ADAMTSL4 SETSIP SNTG2 FUCA1 TSACC ADGRF4 MRPL39 ABCC3 SP7 NTHL1 CD163L1 MRC1 SRD5A2 NELL1 DCBLD1 FAM53A TMPRSS7 RRAS2 FRRS1 SUGCT UBAC1 SLC43A1 TRAF4 FKBP7 ABCD2 CR1 SPAG6 CBX3 LAMA4 WTIP KCNIP3 CHD7 KDR PREX1 KCNMB2 PPP1R14C CKAP2L BST1 CNGA3 CEP57L1 FILIP1L POFUT1 AGBL2 IQGAP1 IL6R GXYLT1 TMTC4 ABCC4 KCNJ1 DACT1 CCND1 LAPTM4A FILIP1 PHKB STK38 CNGB3 ADAMTSL3 CPSF3 BOC F2RL1 PGCKA1 LRBA KL ZNF536 XRCC3 ADAM8 SH3RF2 RTKN2 SLC24A3 LYPD6B WIPF1 EDA2R FRMPD2 RASGRP3 TXK COL9A1 NOPCHAP1 HECTD2 CCDC190 GTF2B PACSIN3 THBS1 CYBRD1 PDSS1 GINS1 CCN5 STK3 HECTD3 HAAO EEF1AKMT1 CYP1B1 CA4 CD58 ABCG2 FBXL13 CFAP20DC PALD1 SLC26A7 PLXNB1 SGK1 ADAMTS3 GALNT12 MBTD1 VWDE CYP2J2 TMEM186 GALNT15 SMYD3 MED27 TTYH2 MRPL1 AFG2A LCA5 C12orf42 PRSS22 TMEM202 ABCA8 PLXDC1 ITGA2 POLH TRIM38 PLEKHF2 DAAM2 CDH17 MTIF2 PREX2 CIMIP5 WNT7B PTPN14 NFE2L3 WRN ANP32B PLEKHD1 DSC1 ZSCAN23 PMP2 SLC1A3 STC1 ANXA3 LPAR6 PGAP1 TTC27 AGBL1 APBB1IP BRINP3 LAMA3 IGLL1 TNFAIP3 SLC26A5 FOXJ2 ITPRIPL1 EFEMP1 CDK15 PDZD7 FRMD4A DYDC1 TGFBR1 PDE3A RAMP1 FBXO17 IL20RA MEIOB ADAMTS6 GOLGA6A GREB1L BMP3 ZSWIM5 CLGN MIPEP CTNNAL1 ACSBG1 IHO1 CEMIP2 NETO2 SNX9 TBL1Y TMTC2 COL6A2 CHRNA7 EPB41L4A C17orf58 VWC2 PM20D1 ARAP3 ZNF627 ARAP2 ST18 MAOA ABCA4 HELLS RNF213 PLAU TBC1D1 ACTN1 RASL11A DCLK3 CHD1L MIMS1 DUT RBM44 SMTN KLF3 FAM227B KLHL14 USP44 KLHDC4 NUBPL P4HA3 CD109 DGKB ABHD12B STAMBPL1 IL4I1 ZNF239 RACGAP1 PDZRN4 TERF1 ARC IL12RB2 MTPAP CORIN TSPAN11 ADAMTSL1 SPATS1 VIT DNAI7 ZNF107 SCUBE2 PRTG FIGNL2 CCBE1 AKR1E2 DYDC2 PECR TMEM135 SPATA1 TEC FCRL3 BTBD16 RBM24 FAT4 EYA1 WDR36 RSL1D1 LMAN1 SENP2 DUSP18 WDR62 CCDC141 ZNF680 JAML MAP2K6 FYCO1 LAMB4 MAPK13 ZNF354C ANKMY2 SLC35D3 PRSS16 PPFIBP2 FOXM1 ORC5 TCP11 GPR26 RBMS1 ESR1 EXT2 CYYR1 SLC12A6 GBGT1 LITAF PLXNC1 POLR1B TTN FMOD CCL25 RCOR1 LVRN WNT9A SLC35D1 SNX29 DCUN1D3 SIDT2 PARP4 FAM221B SLC25A40 ANXA2 HK3 NFKBIZ ZFAND4 ADCY10 AAGAB SHISA3 CERCAM

Column: pnas.2011884117.sd16.xlsx-GABA_conc_upregulated_DEgenes-conc_GABA_Rhesus-DE_upreg_ALL
Genes (474): CARD8 FCRL3 ABCG2 SCTR CARD14 ZNF804B PPP2R1B SLC1A3 SPATS1 TRPM6 CYBRD1 LTBP1 CEMIP2 RASL11A DSC3 SLC24A3 IL6R ALG11 SIDT2 B3GNT2 COL11A1 EPB41L4A BST1 ANP32B ORC5 TOPBP1 DCBLD1 MYBPC3 TRDN ESPL1 ARHGAP28 CD163 CNTNAP4 LCA5 CHRNA7 RBM44 COL5A2 ITGA6 ERO1B SLC25A40 MMD2 HK3 JAML GBGT1 PSAT1 EYA1 PIGB WIPF1 SMYD3 PLCD4 CNGA3 UBA7 VANGL1 AAGAB MTIF2 ADGRF4 CDH17 SLC26A6 WNT9A FGF2 XRCC3 MICALL2 PDE3A CLGN ZSCAN23 BMP3 WDSUB1 DNAJC22 GGH COX18 TEK PIGA TMTC2 ARSD SPPL2A MAOA SPATA1 HECTD3 COL24A1 LPAR6 CHD1L CASP8 TTC27 USP44 FAM227B KCNJ1 ZSWIM5 CYP1B1 KLHL1 ANXA3 PHKB OPRM1 RASGEF1B WNT7B IL10RA PMP2 COL9A1 PGM2 MPZL1 SWT1 FRMPD2 GXYLT1 NFE2L3 DUT GPR26 RGMA DYDC1 STC1 RAMP1 F2RL1 TTYH2 FAT4 CR1 TEC PDZD7 ABCD2 EBI3 CPSF3 OVOL1 AFG2A WDR62 C17orf58 ITGA2 KLHDC4 FILIP1 PAOX RTKN2 AGBL2 FANCC LRIG3 BCKDHB LVRN FYCO1 PLXNC1 SLC25A43 MTARC2 ZNF107 PPP1R14C SWAP70 CD58 CCDC190 ALPK3 CNGB3 FUCA1 NFATC2 KLHL33 PPEF1 FAM151B GINS1 COL4A4 AGBL1 PGAP1 PNPLA4 S1PR1 CEP57L1 CCBE1 SDR42E1 TP53INP1 ST18 ISLR2 IL4I1 TRHR FOXJ2 VWA3B CIMIP5 TTC21A RSL1D1 MTFR2 BRINP3 TBC1D23 SPAG6 PLXNB1 TRAF5 DSC1 EMILIN1 TNFAIP3 NAALADL2 SLC35D3 IGLL1 TMTC4 LYPD6B TMEM235 MTPAP METAP1D CDK15 MAPK13 LAPTM4A RRP1B ANXA5 ARAP2 PLEKHD1 HEG1 ITGAE PGCKA1 FMOD VWC2 EEF1AKMT1 SNX29 CERCAM TTN COL6A2 ADAM8 PLEKHF2 LAMA4 KLHL14 PLAU SNX9 ADCY10 OPLAH KLF3 HECTD2 IL20RA SLC26A5 IGDCC4 APBB1IP PXDC1 CREB3L3 MSN ADAMTS6 NCKAP5 SH3RF2 GOLGA6A CCN5 CCT6B GREB1L NDUFA12 LTBR CNKSR3 TRAF4 IFT88 DCUN1D3 EXT2 LMAN1 PM20D1 ADA PRSS41 ZNF680 IHO1 PALD1 SGK1 AFAP1L1 PRSS55 MRPL1 FKBP7 PLEKHH2 CCDC88C ADGRV1 HAAO MRC1 RGS22 NELL1 MIMS1 IQGAP1 KL RBMS1 VANGL2 TNC CYBA ANKMY2 DNAI7 CHD7 LAMA1 ACTN1 SETSIP CERKL P4HA3 DAAM2 INPP5A ITPRIPL1 FAM53A ADAMTSL4 LAMA3 POLR1B POU3F3 DCLK3 C3orf52 STK10 DDO STK3 RCOR1 TERF1 LITAF TBL1Y SULF2 FIGNL2 NEDD4 UBAC1 SRPK3 EFEMP1 SRPK1 KDR OPHN1 ITGB4 ANXA2 EDARADD TCP11 ABCA8 CD109 CCDC77 TEX15 HMGA2 CCDC141 SUGCT RRAS2 GAS1 EXPH5 PRTG ZNF354C DYDC2 POLR1E ARC NTHL1 CCND1 C12orf56 CA4 RASGRP3 TNIP2 RWDD2A CCNH WRN SFRP1 ABHD12B FBXL13 ADAMTSL3 PREX1 ZNF536 TLR4 RNF213 MED27 CYYR1 SP7 FBXW8 GTF2B VWDE STAMBPL1 MST1R SCUBE2 TMEM202 DHODH TMEM135 TGFBR1 MAP2K6 ZFAND4 CTNNAL1 GPC4 TSPAN11 TRIM38 CARD10 WWC3 RETSAT PLXDC1 FRRS1 NUBPL PRSS16 ZNF627 DGKB ARAP3 GALNT15 CFAP20DC FOXM1 FRMD4A FER1L5 BEND4 PARP4 MAPKAPK3 LAMB4 TANGO6 BTBD16 PPFIBP2 NOPCHAP1 PREX2 CCL25 SRD5A2 FBXO17 FILIP1L POLH FAM221B CDH20 WTIP THBS1 BOC SHISA3 KCNIP3 IL12RB2 CORIN GKAP1 APLF CD163L1 GALNT12 LRRIQ3 CARD6 ADAMTSL1 ABCA4 DACT1 CAPN11 IRAK3 SLC12A6 TBC1D1 EDA2R REEP3 PRSS22 EPHA8 C12orf42 SLC12A3 MIPEP KCNMB2 TSACC C19orf44 ADAMTS3 GSTM5 RACGAP1 MEIOB TMEM186 ZNF354B ESR1 CBX3 TUBD1 HAS3 ABCB4 PDZRN4 LARS2 LRBA SLC35D1 SENP2 CRB1 REDIC1 ITGA11 TENT5A RBKS METTL16 NFKBIZ TRMT61B CCDC178 HELLS TMPRSS7 RBM24 ZNF239 PDE10A PDLIM1 TXK CAPN14 CFAP157 AKR1E2 SLC43A1 MRPL39 PACSIN3 WDR36 DUSP18 POFUT1 PECR PDSS1 KIF14 NETO2 ERI1 PADI2 SMTN SNTG2 NIPAL4 LOXL3 FAAP24 STK38 ABCC3 CKAP2L ZFHX4 PTPN14 MBTD1 ACSBG1 HEPHL1 ABCC4 CYP2J2 CPS1 SLC26A7 CENPM VIT

Column: pnas.2011884117.sd16.xlsx-Glu_conc_downregulated_DEgenes-conc_Glu_Human-DE_downreg_PROM
Genes (28): IGFBPL1 OPLAH FZD7 IRAK3 NET1 LIPG P4HA3 RNF144B DACT2 ZNF114 TCIRG1 SERPINB1 ALPK3 PARP4 VRK2 RGS22 NEK5 LPAR6 GREB1L RPS4Y2 GCSAML OAS3 LGALS3 ECM1 KIF7 GMPR NHSL3 HPN

Column: pnas.2011884117.sd16.xlsx-Glu_conc_downregulated_DEgenes-conc_Glu_Human-DE_downreg_ENH
Genes (51): FAM170A HPN P4HA3 PBX1 UBE2L3 EEF1AKMT1 GREB1L RNF144B DUSP16 MT2A LIPG DCDC1 GLT1D1 KCNN3 BCL2L11 RNF130 MPC2 HS6ST3 ANKEF1 HAAO GOLGA8A DACT2 ZC3H6 OPALIN PREX1 ANP32A ADGRD1 ANXA5 TSPYL5 TACR3 SIRPG RHOB FAM43A JAG1 FZD7 ATF2 F13A1 PLA2G4B CA12 IGFBPL1 CPLANE2 RNF38 SRL ABCC3 HMCN2 IRAK3 ENPP2 PARP4 DGKG SYN2 CCDC181

Column: pnas.2011884117.sd16.xlsx-Glu_conc_downregulated_DEgenes-conc_Glu_Human-DE_downreg_ALL; pnas.2011884117.sd16.xlsx-Glu_conc_Hu-down_GREs_genes-genename
Genes (69): IRAK3 OPALIN JAG1 MPC2 GCSAML IGFBPL1 ECM1 ALPK3 RNF144B ANKEF1 PREX1 OPLAH DGKG F13A1 PARP4 LGALS3 GREB1L NEK5 PBX1 VRK2 NET1 EEF1AKMT1 OAS3 LIPG ANXA5 CA12 NHSL3 ANP32A SYN2 DACT2 TACR3 CCDC181 SIRPG RNF38 ADGRD1 GMPR GLT1D1 RGS22 HMCN2 TSPYL5 RNF130 ABCC3 PLA2G4B P4HA3 MT2A SRL TCIRG1 KCNN3 FAM43A HAAO UBE2L3 ATF2 GOLGA8A RHOB DUSP16 HS6ST3 ZC3H6 ENPP2 LPAR6 BCL2L11 FZD7 SERPINB1 KIF7 FAM170A DCDC1 HPN RPS4Y2 ZNF114 CPLANE2

Column: pnas.2011884117.sd16.xlsx-Glu_conc_downregulated_DEgenes-conc_Glu_Chimp-DE_downreg_PROM
Genes (15): ALPL WNT9A SLFN5 PRSS12 RBM44 COL24A1 SETSIP AKR1E2 UACA SLC25A24 RGMA SPON2 HERC6 DSG2 GK

Column: pnas.2011884117.sd16.xlsx-Glu_conc_downregulated_DEgenes-conc_Glu_Chimp-DE_downreg_ENH
Genes (118): NEK10 EYA1 PHLDB2 ROS1 ALPL SPPL2A ZNF607 AKR1E2 BMP2K ADAMTS12 PIK3CD LAMA2 ADRA1B RREB1 ITK RSRP1 GASK1B AVPR1A CDKAL1 PDE10A MTHFD2L CCDC170 PBX4 ADAMTS16 KLHL41 WNT9A ALOX15 PHTF1 ECT2 TNC UTY PLEKHG1 GABRA6 ADGRG6 S1PR1 PKDCC EFHC2 RGMA EPHA3 ANKRD30B CRYBG3 ODF2L TTC6 ACTL6A AKR1C1 MASP1 THUMPD2 NMRK1 GATAD1 PDE8A DSC3 COL11A1 COL12A1 DAB2 SLC39A4 VSTM5 METTL4 ST8SIA2 DIPK2B CPAP BLM RNF213 BEND5 ETV4 RXFP1 FAM124B PPFIBP2 OCIAD2 PTPRD CTSC ST6GAL1 GNA14 AGBL1 EPM2A PLA2G4A OLFM4 TMEM243 EZH2 SNAI2 STK10 ILDR2 SLC5A1 EVA1C TNS1 C1D HCLS1 SLFN5 CFAP46 CCDC88B SPON2 COX18 BBS10 COL24A1 DPH6 DSG2 REEP3 LRRC28 PLAAT1 ITGA11 CD109 TBX15 TLR10 B4GALNT4 CHML DEPDC1B CMTM8 SMPDL3A ZNF596 CDON RWDD3 FBXL13 ARSJ PLEKHA5 PROM1 KCNMB2 TM2D1 VPS13B USE1

Column: pnas.2011884117.sd16.xlsx-Glu_conc_downregulated_DEgenes-conc_Glu_Chimp-DE_downreg_ALL; pnas.2011884117.sd16.xlsx-Glu_conc_Ch-down_GREs_genes-genename
Genes (125): KCNMB2 CTSC SNAI2 RXFP1 AKR1E2 SPPL2A EZH2 EPM2A COL11A1 DAB2 RREB1 MASP1 COL24A1 OCIAD2 PDE10A PLA2G4A STK10 HCLS1 PHLDB2 C1D TNS1 PROM1 TMEM243 GASK1B BEND5 DEPDC1B FBXL13 TNC ST8SIA2 KLHL41 ADAMTS16 USE1 S1PR1 ZNF607 ECT2 WNT9A ADGRG6 ALPL PIK3CD PLAAT1 SLC5A1 LRRC28 SETSIP UACA CMTM8 DSG2 RGMA SPON2 CDON TTC6 ITGA11 RWDD3 AVPR1A B4GALNT4 COX18 CD109 PRSS12 ZNF596 AGBL1 DIPK2B VPS13B ITK CPAP DSC3 LAMA2 RBM44 UTY FAM124B PKDCC EYA1 ST6GAL1 TLR10 EPHA3 HERC6 SLC25A24 NMRK1 THUMPD2 MTHFD2L GK ALOX15 ANKRD30B PLEKHG1 ODF2L TBX15 NEK10 GATAD1 AKR1C1 SMPDL3A BLM PTPRD GABRA6 EVA1C VSTM5 PHTF1 PDE8A RSRP1 CFAP46 CDKAL1 ADRA1B CRYBG3 BMP2K ILDR2 CCDC170 ACTL6A PBX4 TM2D1 CCDC88B CHML REEP3 OLFM4 RNF213 GNA14 PPFIBP2 ARSJ ROS1 ETV4 COL12A1 SLFN5 DPH6 EFHC2 SLC39A4 BBS10 ADAMTS12 PLEKHA5 METTL4

Column: pnas.2011884117.sd16.xlsx-Glu_conc_downregulated_DEgenes-conc_Glu_Rhesus-DE_downreg_PROM
Genes (94): GPR55 ARHGAP25 DDX60L DRAXIN CCDC152 CAT DEPDC1 TRABD2A PTH2R BEX5 ASS1 ZNF680 CYP1B1 KCNJ16 CCDC68 REC8 CCDC175 HSD17B14 COA5 NIBAN2 LRRK1 FZD6 BID ALS2CL DNAH14 OTULINL DKK2 FAM162B TOX2 ZNF552 CYP2E1 BOC HUNK RNF175 CRLF1 PRRX1 MTUS1 TRIM58 SAMD9 IKBKE ETS1 HPSE MESP1 ART3 IRAG2 LRRIQ1 CDHR1 RCL1 DSE COL5A2 ARHGEF28 PRKCD PKD2L1 MCHR2 VILL WDR18 ADGRA2 CTSZ SLC12A8 TRIM47 UROC1 CFAP161 WNT2B NT5E WIPI1 LAMC3 INSM1 SEMA5B TRIM22 CRTAM DNALI1 CYP1A1 BCO2 USP44 MYH3 PTGR1 PRKD2 C2CD4C TEX26 S100A6 RNASEL ZNF772 TSPAN19 LRRC2 KCNJ8 HMGB1 GDF10 PRDX1 DNAAF11 CASP7 ASAP3 RFX8 ACSS1 TTLL6

Column: pnas.2011884117.sd16.xlsx-Glu_conc_downregulated_DEgenes-conc_Glu_Rhesus-DE_downreg_ENH
Genes (352): NT5E VSTM2A KLHL14 MYO18B POU3F4 STPG1 ZIC1 PTP4A3 PSD4 ZBBX HAS1 ABCC12 MMS22L GJC1 CCDC158 CDC25B SLC29A3 MRPS27 CACHD1 TDRD9 HDDC2 PRRX1 ARHGEF26 LOXL2 IFI16 OTUD1 TMEM232 PIWIL4 ABRACL RELN PICK1 EDNRA MYH3 RCL1 MIS18BP1 MCM3 DDIT4L NOX4 FAM174A GIPC1 SERPINF1 HEMK2 LRRC3 CDCA7 COL18A1 NIBAN2 KCNQ4 FEZ2 MRPS30 PRCP CEBPD ANKRD7 CYP2E1 FAM162B SLC38A11 EPB41L4A BUD31 KLC1 SCNN1G RAB7B PDE6B POSTN PALLD BOC PKD1L1 GOLGA7B RFX8 FGD5 HPSE PEG3 RPL39L DNASE1 TMEM182 RASSF2 OBSCN CAPN13 FBXO44 CRHR2 TMEM44 STMN4 SLC9A2 GLIS1 ST6GALNAC3 LPIN3 FBXO2 BUB3 SERPINB6 NINL NIPSNAP3B ACAD9 TOX2 FICD MIPOL1 SNCA MRPS18C TMIE GPR55 FAM110B ADGRA3 MTUS1 PKD2L1 STS TBCA GAS2L3 FAS FADS6 DHX34 DSE CAT ABCB8 PRKCD MINAR1 ART3 CARTPT LEPR HMGB2 IRAG2 S100A6 CCDC80 CREG2 AFAP1L2 LHPP MED9 ARHGAP25 NUP35 WNT2B NOS2 LIPH SCRG1 MTBP UNC5B STX2 COL2A1 FAM185A ETS1 SLC7A5 PPARG BCAR3 SYNPO2 TRABD2A NLRP3 NCR3LG1 EPCAM MCTP2 ACOT12 PDZRN3 SHF USH2A STAT4 GARIN1A ARHGEF28 DKK2 MKKS SH3BGRL MYO3B COL5A2 HPS1 ENPEP EAF2 SLC26A8 DNAJC5G EEF2KMT DRAXIN ACSS1 VEPH1 LRRC20 MTX3 ARHGAP18 WBP2NL ZC3H8 CARD11 WIPI1 CCDC68 KIF15 SKOR1 FBXW5 PTPN22 PYROXD2 MSANTD4 ASIC3 PHYKPL WDR75 ZNF680 ENTPD6 CSTPP1 LYPD6 CENPP BAG3 PTH2R SMIM10L2A UQCR10 USP44 SCNN1D LRRK1 AKR7A3 PI15 TMEM200C PRLHR CYTH1 SARDH IGFBP3 DIRAS3 MYBPC1 CCDC3 ACAA1 CROT LRRFIP2 PPDPF TTC34 ARHGAP19 CHRDL1 ALDH9A1 CEACAM19 KCNJ8 CD83 TRIM35 EHHADH RAD18 DEPDC1 INCENP SPMIP4 TM2D3 CHAF1A CHRNA4 ADAMTS9 NFYC CYP1B1 GDF10 FSIP1 SYF2 CFAP44 ADPRHL1 RPL38 TPBG CMSS1 KPNA2 CCDC152 AAMDC SAMD9 CALCRL POPDC3 HSD11B1L PLS1 CCZ1B GLDC MSMO1 SLC30A10 PDPN SLC12A8 IL16 INSM1 CCDC102B ADAM20 XKR9 GOLGA8B CRTAM TEX26 SLC5A12 TMEM9 SMOC1 MLH1 PRMT8 ZNF469 CBS BDH1 COA5 DLX5 VILL CUBN RPAP2 CRISPLD2 COL5A3 EYS UROC1 AKR7A2 OTULINL CALN1 NUP42 WARS1 POLE PTH1R GOLT1B TOX3 PTK7 DLEU7 FGF5 CPOX ODAD2 SUSD1 AVEN NDUFB4 CUZD1 CD226 GPC5 BAALC HMGCS1 EFHD2 CCDC175 XKR8 CFAP161 C18orf21 PLAC8L1 SLC17A8 MCHR2 LSM8 MON1B HS3ST4 SPIDR NEDD9 C19orf12 IMPG2 ABCG8 NDRG1 ADGRA2 PARD6G ERAP1 ZIM2 ALS2CL GAS6 NOAZFP THBS4 NEB PWWP3B HUNK EFCAB6 DNAH7 SLIT2 GRID2IP PARP14 C2CD4C ZNF396 MTAP LMCD1 COX15 CPS1 ASAH1 CREB3L1 ADHFE1 COL28A1 WDR18 UCP3 HSPB8 PYGL TGFBR3 SCHIP1 RILPL2 RPS15 FAM161A ASS1 FZD6 THAP8 PRELID2
